Source: Rummagene, which extracts columns of genes from supplementary tables. Genes are given as human symbols even where the study used another organism, and not in the table's order.

Genes (9): ACP1, CLEC11A, DAB2IP, DBNL, EMX1, HOXA1, LRRC4, SPINT2, TSPYL5
Column: v1.xml-Table_1-Methylated_DNA_Marker

Paper: PMC6429916
